Paper: PMC7306500
Gene lists read by software from the paper's tables and supplementary files (Rummagene). Names were converted to human gene symbols, whatever the organism studied; row order is not kept.

Column: v1.xml-Table_1-Gene
Genes (19): ADRA1D ATP2B1 BAMBI ESRRG FGF14 FLT1 INVS LMCD1 LMNTD1 MCM8 MTHFR MUC21 MYCBP2 NPVF NWD2 PAX5 PLCD3 PLEKHG1 SCN2B

Column: v1.xml-Table_2-Gene_Region
Genes (35): ADAM12 ADORA2B ALCAM ATF3 BHLHE40 CAPG CAPN2 CDH11 CDX1 CMIP COL5A1 CRH CXCL1 CYP19A1 DGKI EPHX2 GLI2 GRB2 ICA1 KRT13 MEST NCAM1 NFKB2 NOX5 PAPPA2 PSMA1 PSMD1 PSMD8 SLC2A1 SORD SOX7 SPESP1 TEAD3 TIMP3 WNT2

Column: v1.xml-Table_3-Gene_symbol
Genes (25): BRSK2 CD72 COX17 CXCL8 DBP DPP7 ENG FABP4 FSTL3 GH2 GSTA3 HS3ST2 LEP LHB PAPPA2 PDGFD PDK4 PER3 PLAC1 PRG2 RDH13 SERPINI1 SIAE SLC2A6 TNFRSF14
